Paper: PMC10702228
Gene lists read by software from the paper's tables and supplementary files (Rummagene). Names were converted to human gene symbols, whatever the organism studied; row order is not kept.

Column: fnut-10-1252815.nxml--Cytokines
Caption: immunoglobulin and cytokine concentrations showed some differences between days 7 and 15 (Figure 1; **Table 3**)  Concentrations and detectability of cytokines in breast milkGM-CSFIFN-γIL-1βIL-2IL-4IL-5IL-6IL-9IL-10IL-12IL-13IL-17IL-18IL-21IL-22IL-23IL-27TNF-α
Genes (11): IL22 IL13 IL9 IL6 IL4 IL5 IL18 IL10 IL17A IL27 IL2
